Paper: PMC3813773
Source: Rummagene, which extracts columns of genes from supplementary tables. Genes are given as human symbols even where the study used another organism, and not in the table's order.

Column: pone.0077711.s002.xlsx-Sheet1-Gene_Name
Caption: siRNA screening data for the full kinase and phosphatase siRNA libraries are summarized in **Table S1**  All siRNA screening data. Shown in the table are the gene symbol, Entrez ID number, full gene name, siRNA library set from which siRNAs were drawn, the specific siRNA sequences for all siRNAs, the Z score for each siRNA, and the fold change in the ration of pSyn/tSyn relative to non-silencing siRNA control.(XLSX)  Click here for additional data file
Genes (897): PASK CDKL3 INPP4B TSSK3 PRKRA MAP3K1 COQ8B NADK STK11 PGK2 TYROBP PRKX ITPKA DSTYK PTPRH UCKL1 PIK3C3 AURKC STK3 BUB1 CDK9 FGGY CDK15 RPS6KA6 PPP4R1 PRKAA2 RIOK1 ACVRL1 CNKSR3 IKBKG MATK PKIA MKNK1 WDSUB1 IBTK DGKK EPS8L1 EGFR SRPK1 LRRK1 DUSP6 STK40 TEK TXK XYLB PLK4 MAP4K1 STK25 CDKL4 PRKAG3 FYN SPHKAP PTPRJ AURKB FBP1 MARK1 NRK CDK8 TRIM28 EIF2AK3 PSKH1 SPHK2 ULK4 THAP12 EIF2AK2 IP6K3 PTPRR SRPK3 PINK1 PFKFB1 PPP1R11 RIOK3 NLK PPP1R7 CAMKK2 PSTPIP1 CSNK1E DGKI CSNK1G3 CAVIN3 NME2 EPHB2 AKAP1 SH3KBP1 DUSP21 SIK2 GUCY2C EPHA3 TESK2 MAP4K3 PPEF2 STK10 TSSK2 ERN2 HIPK4 ILKAP TGFBR2 GK NEK10 LRRK2 MAST1 IRAK3 TYK2 PNCK TPTE TAOK2 MLKL ANKK1 CAMK4 PTPRA PDIK1L AKAP4 GRK2 CERK BEGAIN PDK1 BMP2K PRKG2 NEK5 PTPRE WEE1 CDC42BPG RPS6KB1 PPP1R13B BCR PPP1R12B LATS2 PTPN4 BRSK2 PPP2R3B CAMK1G PPP2R3A IRAK1 COQ8A EPHA8 CAMK2A PPP1R12C PANK4 ACVR2B TAB2 STK17B PIP5KL1 PHKB PTPRF BRD3 RET DUSP12 MAP3K15 CKB PIP4K2A CDKN2D PPP1R2 PXK DGKE PPP3CA CLK3 PBK ILK ITPK1 CKS2 FBP2 PPP1R16B LIMK1 ADCK5 PRKD1 PPP2R1B PFKFB3 PDK2 CDK3 PPP2CA MAP3K10 CSNK1G2 RPS6KB2 DTYMK CDKL2 IKBKB AURKA NME1 LMTK2 CSNK1A1L PKN3 PLAU TNNI3K PPP1CA PRKAR1B CDKN1A CHEK2 CDK11B TWF2 TMPRSS15 CSNK2A2 STK16 STK4 DLG1 MTMR12 PTK2B CDK19 PPP1R2C PDK4 MAPK14 LTK ENPP3 MAP2K4 CDKL5 PTPN9 PRKAR1A PRKAR2B PRKAG2 MAP3K6 SYK SGK3 TRIM24 IKBKE MAPKAPK3 PTP4A3 SKP1 TRAF3IP3 AKAP3 DGKQ PIM2 PHPT1 CLK1 STYK1 CDC25B ATR MAPK11 PRKCZ PTPRB UCK1 PTP4A1 TRPM7 FASTK AKAP14 G6PC3 PRKCQ STK17A MTMR4 SKP2 TNK1 FGFR2 SLK LATS1 DGKB GK5 TPK1 AKT1 DYRK1B MVK MST1R LMTK1 MAP3K14 PICK1 MAP3K8 PTPN11 MAPK12 RYK ACP4 LAMTOR3 PTPRS PIP4K2B SHARPIN KIDINS220 PIM3 INPP1 PDK3 FGFR1 EPHA1 INPP5B TSSK4 MAPK8IP1 CDK14 GKAP1 PPP1R14C MAPKBP1 PPM1D PDP1 KSR2 PAK4 MAP3K19 STK11IP TTN PNKP PRKAA1 PTPRC PANK3 ROCK2 SIRPD CDK5R2 ALPK1 ZMYND8 EIF2AK1 MINK1 HACD1 WNK1 AKAP11 CAMK2G PPFIA4 EPHA4 CDK4 RPS6KL1 ALPI MAP3K20 RIPK1 SPHK1 MAP3K4 PDPR ELP1 VRK2 NME6 PIK3R1 PTPN22 OXSR1 PIP5K1B WHR1 PPM1E GIT2 AKAP12 GK2 ARHGAP26 ITPKC AK5 CDKL1 AKAP7 PPP1R12A AXL MAP2K1 TEC PRP4K CSNK1G1 PPP2R5B DUSP2 PAK1 PDPK1 FN3KRP TTK RPS6KA1 MAST2 NEK1 TIE1 SPRYD3 PANK2 LYN CDKN2A WNK3 PIK3R2 ACP3 CDC42BPB CAMK2D BAIAP2L1 PRKAG1 PIK3CG PIKFYVE TLK1 PIK3CA VRK1 PRKCB PTPRZ1 PPP3R1 EPHA7 MTMR8 PPP1R9A PIK3CB PHKG2 CSNK2B PTPN12 PLPP1 GRK6 AKT2 MTMR6 CSNK2A1 CALM3 ATM AKAP6 PPP1R15A DUSP18 PTPN13 PLK2 AK1 NUCKS1 PRKG1 MYLK2 IRAK2 DAPK2 KHK PPP1R3C ULK2 TAB1 PPP1R3F PPP1R3D PPP2R2B G6PC2 HGS CILK1 MTM1 RFK STK36 TPTE2 CALM1 ADK SBF1 FLT3LG PPP4C MAPK13 PRKDC PACSIN1 ABL1 DYRK3 BUB1B PSKH2 MAPK8 JAK2 ITK PTPN7 PRKCE AK7 MAPKAPK5 MAGI2 RPS6KA2 DAPK3 GUK1 MAPK8IP2 CDK20 IRAK4 TNK2 YES1 INPP5F PTPN21 HK3 CDK2 PPM1B GAK ULK3 HCK DAPK1 NEK7 HSPB8 SCYL2 CDK5R1 G6PC1 PRKCI RPS6KA4 MOS MAP4K4 NEK6 PTPN14 ALK PHKA1 DCLK3 PANK1 SNRK GSK3A TAOK1 ENPP2 MAPK4 PPM1G IMPA1 DUSP23 WNK2 STK32A MAPK8IP3 CKM FGR KSR1 PRKAB2 STK24 PPM1F DDR2 TYRO3 GSK3B DGKH PTPRG MASTL TNIK PRKCD PPP1R14D HACD2 PKIG DGKA RIPK2 CAMKK1 CKMT1B PTPRN2 EPHB6 PDGFRA ETNK1 CHEK1 PTPDC1 CLK2 ROR1 PMVK PAK6 AK3 CDK18 PPP1R10 BTK STK31 MAPKAPK2 PTPRM MTMR9 PAK2 DUSP7 PDXK BMPR2 NME7 FGFR3 DYRK2 ITPA AKAP5 SMG1 PFKP CSNK1A1 MAP3K11 PFKFB4 KDR DUSP19 MAP3K7 IP6K1 FLT3 EPHA6 PIK3CD ERBB3 PIP4K2C DUSP3 CIB2 PTK2 PHOSPHO1 PTPRN TAOK3 ADCK2 ALPL NTRK3 CSK HUNK DCK DOK1 RIPK4 PPP2R1A ENPP1 PSPH PPP1R8 MAP3K13 TBK1 PIK3C2B PDLIM5 PPME1 PPM1L PPP1CC MKNK2 CTDSPL PTPN3 ROS1 CIT PAK3 EPHA2 PPP1R3B FLT1 CKMT2 MAK DUSP15 TK2 FRK PPP3CB PPP1R14A MAP2K7 GALK2 IRAK1BP1 PKM MAPKAP1 AAK1 PIK3R4 PKMYT1 MAPK6 EIF2AK4 AKAP10 SRPK2 PAK5 NTRK1 PIM1 VRK3 MAP3K5 TGFBR1 AKAP8 CDKN2C MAP2K6 JAK3 PIK3C2A NRGN AKAP13 NEK11 MYLK3 JAK1 CHUK RIOK2 PPP2R5E CTDSP2 CDK5 PTPN6 UHMK1 MERTK NEK9 C17orf75 NRBP1 MARCKS MYLK4 DUSP14 PPP2CB ALPG ERBB4 GRK1 PPP1R1A STRADA PTPN23 MAP3K2 PPP2R2D ALPK2 SGPP1 PRKCA GRK3 LHPP BLK CERKL CMPK1 MUSK PTEN CDC42BPA CDKN1B PI4KB PPEF1 DGKZ PRKD3 AKT3 KIT CTDP1 STK32C HIPK3 ARAF CDC42SE2 MET INPP5J PKLR ABL2 DGUOK PPP2R5A PTPN18 PDGFRB CAMK1 CLK4 GALK1 TK1 PI4K2B LCK CDK7 MAP3K3 IP6K2 SCYL3 MAPK3 MARK4 PRKD2 PGK1 SGK2 FER PEAK1 TRIO ADCK1 STK38 PPFIA3 ERBB2 MYLK CAMK2N1 PPP2R2C PDP2 SORCS3 BMX CINP WNK4 PI4K2A CDK13 PRKACA CKS1B RNGTT PRKACG CDK10 LMTK3 MTMR2 INPP5E DUSP8 PIK3C2G TRIM33 PTPN1 MAP4K2 STK39 AK2 PFKL DMPK MAP3K12 MAPK7 CDC25C TTBK2 PIK3R3 PHKG1 CSNK1D CHKA GRK4 STK38L TSSK6 RPS6KC1 CDK6 CHKB UGP2 SIRPA GUCY2D STK33 EPHB3 MADD CAMK2B PPP1R1B PRKACB MARK3 JAKMIP1 MAPK15 BRSK1 MAST4 AKAP8L PKN2 PKN1 MAGI3 TNS2 BMPR1B CIB3 DUSP16 PTP4A2 MAP2K2 SGK1 HK2 ZC3HC1 PRKCH PPP1R1C PPP3CC AKAP9 TTBK1 EPHB4 PCK1 CDC25A ACVR1B TESK1 ETNK2 MAPK10 DUSP10 SIK1 DCLK1 PTPN5 RAF1 NME4 MAP2K5 BMPR1A STK35 HIPK2 TSKS NUAK2 GIT1 NAGK DDR1 CASK PTPN2 RIPK3 RPS6KA3 PIK3R5 MAPK9 EPHA10 TLK2 STK32B MAPK1 MTMR3 CDKN2B ACP5 HIPK1 KALRN PPP1R15B PIK3AP1 DYRK4 PI4KA DCLK2 PPFIA1 PACSIN3 MARK2 PLPPR2 PIP5K1A PLPP3 SNAP23 SBK1 BRAF TSSK1B MAST3 PPTC7 NEK3 SPEG DUSP22 DUSP11 PTPRK TRRAP PLPP2 ACP2 PPP2R2A PLK1 CAMKV GRK7 PFKM ZAP70 MAP2K3 PHKA2 PPP1R3A ACVR1 FES PPP2R5C ACVR2A CDKN1C SHPK PRKCG MELK PTK7 PSTPIP2 PPP6C UCK2 SRMS DBF4 PLK3 GRK5 CAMK1D ROCK1 EPHB1 CDK12 GCK NEK2 PTPA PIP5K1C CALM2 NME5 ACP1 ALPK3 INPP5A ACP6 DGKD TP53RK STRADB LIMK2 PPP1R9B ROR2 CDK16 PRKAR2A PPFIA2 DYRK1A HK1 NTRK2 CNKSR1 PRKAB1 CDK17 FCSK ITPKB EEF2K NME3 FGFR4 MINPP1 TPD52L3 NUAK1 PPM1A AURKAIP1 PPP1CB DUT PACSIN2 NEK8 RBKS INPP5D ULK1 NEK4 EPHA5 FLT4 TWF1 MTOR PTK6 FN3K MPRIP ERN1 PKIB CDKN3 RPS6KA5 PRPS1L1 PPP5C PFKFB2 DOLPP1 DGKG MAP3K9 GNE BRD4 MAP4K5 SRC PTPRD BCKDK
